Paper: PMC11118424 (part 3 of 10)
Source: Rummagene, which extracts columns of genes from supplementary tables. Genes are given as human symbols even where the study used another organism, and not in the table's order.

Column: media-1.xlsx-DAPs-Gene_Name_6
Genes (2022): AADAT AAMP ABAT ABCA3 ABCB8 ABCB9 ABCC4 ABCC5 ABCD4 ABHD12 ABHD14B ABHD16A ABI3 ABLIM3 ABR ABRACL ACAD9 ACAN ACBD5 ACBD6 ACLY ACO2 ACOT7 ACOX1 ACOX3 ACP1 ACP2 ACSL1 ACSS2 ACTN1 ACTN2 ACTR3B ADAM11 ADAP1 ADCK1 ADCK5 ADCY1 ADD1 ADGRG1 ADGRL1 ADGRL2 ADORA1 ADRM1 AFF4 AFG2A AFG3L2 AGK AGL AGPAT1 AHCTF1 AHCYL1 AHNAK AHSA1 AIP AK1 AK2 AK5 AKAP1 AKAP19 AKAP8 AKAP9 ALDH5A1 ALG1 ALG11 ALOX5AP ALPL AMD1 AMER2 AMFR AMPD2 AMT ANGEL2 ANKLE2 ANKRD17 ANKRD29 ANKRD44 ANKRD52 ANO6 ANP32B ANXA5 AP1B1 AP1G1 AP1M1 AP1S1 AP2A1 AP2B1 AP2M1 AP3B1 AP3B2 AP3M2 AP5Z1 APBB1 APCS API5 APLP2 APOF APOL1 APOO APOOL APRT APTX AQR ARAP1 ARC ARFGAP3 ARFGEF1 ARFGEF3 ARHGAP17 ARHGAP26 ARHGAP27 ARHGAP35 ARHGAP44 ARHGDIA ARHGEF10 ARHGEF12 ARHGEF17 ARHGEF2 ARHGEF40 ARHGEF7 ARID1B ARK2N ARL6 ARL6IP1 ARL6IP4 ARL6IP5 ARMC10 ARMC6 ARMCX1 ARPC3 ARPC4 ARPP19 ASAP1 ASAP2 ASB1 ASCC3 ASH2L ASIC1 ASNS ASTN1 ATG101 ATG4C ATG5 ATG9A ATL1 ATL2 ATP11A ATP11B ATP1A1 ATP1A3 ATP1B1 ATP1B2 ATP2C1 ATP5PD ATP5PF ATP6AP1 ATP6V0A1 ATP6V1A ATP6V1B2 ATP6V1G2 ATP6V1H ATP7A ATP8A1 ATXN7L3B AVL9 B2M B4GAT1 BACE1 BAG3 BAIAP2 BASP1 BBS1 BBS2 BBS4 BCAR3 BCAS1 BCAT1 BCCIP BCKDHA BCKDK BCLAF1 BET1L BICD2 BIN1 BIN2 BLOC1S1 BLOC1S4 BLTP1 BLVRB BMP2K BOLA2 BORCS6 BORCS8 BRD4 BRINP1 BRINP2 BRIX1 BRSK1 BSN C11orf68 C15orf40 C1QL3 C1R C1S C1orf122 C2CD2 C2CD2L C4A C4B C6 C6orf47 C7orf25 C8A CA10 CA13 CA3 CA5B CA8 CAB39 CABP1 CACNA1B CACNA1E CACNG3 CADM1 CADM2 CADM3 CADPS CALCOCO1 CALD1 CALM2 CAMK2D CAMK4 CAMKK2 CAND2 CAP2 CAPN2 CAPRIN1 CAPZB CARHSP1 CARM1 CASTOR1 CBFB CBX5 CBX7 CC2D1A CC2D1B CCAR1 CCDC85A CCDC9 CCDC91 CCDC93 CCKBR CCNY CCP110 CCPG1 CCS CCZ1 CD109 CD180 CD200 CD276 CD2AP CD34 CD44 CD81 CDC23 CDC27 CDC42BPB CDC42EP1 CDC42EP2 CDC73 CDH10 CDH19 CDH20 CDH8 CDH9 CDK11B CDK12 CDK14 CDK18 CDK9 CDKN2A CDKN2AIP CDR2L CELF2 CELF5 CELF6 CEMIP2 CEND1 CEP290 CEPT1 CFD CFDP1 CFHR2 CGGBP1 CGNL1 CHAMP1 CHD4 CHD5 CHD8 CHGA CHI3L1 CHL1 CHML CHMP2B CHPF2 CHPT1 CHRM3 CIAO3 CIB1 CIRBP CKAP4 CKM CKMT2 CLCN3 CLCN7 CLDN10 CLDN11 CLGN CLIP3 CLK1 CLMN CLNS1A CLPTM1 CLTC CLU CMC1 CNIH4 CNNM3 CNOT2 CNP CNST CNTN1 CNTN3 COG3 COLGALT1 COMMD3-BMI1 COPRS COPS3 COPZ1 CORO1A CORO6 COX14 COX4I1 COXFA4 CPD CPE CPM CPNE4 CPNE7 CPSF3 CPSF6 CPSF7 CPT2 CPVL CRAT CRELD1 CRELD2 CRKL CRTAC1 CRTC1 CRTC2 CRYAB CSK CSMD1 CSNK1E CSNK1G3 CSNK2A1 CSNK2B CSRP1 CSRP2 CTNNA2 CTNNA3 CTPS1 CTPS2 CTSG CTSL CTSS CTSZ CUL2 CUL3 CUTC CWC27 CX3CR1 CXADR CYB5A CYB5R1 CYFIP2 CYGB CYP46A1 CYP4X1 CYP51A1 CYRIA CYTH1 CYTH2 DAAM1 DAAM2 DAB2 DAGLA DAP3 DAPK1 DAPK3 DARS1 DBT DCAF6 DCAKD DCP2 DCUN1D5 DDHD2 DDR2 DDRGK1 DDX21 DDX23 DDX24 DDX25 DDX27 DDX28 DDX3X DDX3Y DDX46 DDX47 DDX5 DDX50 DDX6 DECR2 DEK DENND4A DENND5A DERA DGKB DGKD DGKG DGKH DGKQ DGKZ DHRS11 DHRS3 DHRS7B DHTKD1 DHX15 DHX38 DHX9 DIABLO DIDO1 DIRAS1 DIXDC1 DKC1 DKK3 DLG1 DLG3 DLG4 DLGAP1 DLGAP3 DMAP1 DMWD DMXL2 DNAAF5 DNAJB11 DNAJB2 DNAJB4 DNAJC10 DNAJC11 DNAJC12 DNAJC19 DNAJC5 DNAJC8 DNAL4 DNASE1L1 DNM1 DNM3 DNPEP DNTTIP1 DNTTIP2 DOCK1 DOCK10 DOCK3 DOCK4 DOCK5 DPCD DPH6 DPP10 DPP6 DRG1 DRG2 DTNA DTX3 DTX3L DTYMK DUSP23 DUSP26 DYNLL2 ECE1 ECHS1 ECSIT EDEM3 EDF1 EEA1 EEF1B2 EEFSEC EFHD1 EFNA3 EFNB2 EFR3A EFR3B EHD3 EIF2B2 EIF2B3 EIF2B5 EIF2D EIF3K EIF4A1 EIF4E2 EIF4G2 EIF5A ELK1 ELMOD1 ELMOD2 EMC3 EMILIN1 EML1 ENGASE ENO2 ENOX1 ENPP5 ENTPD2 ENTPD3 EOLA1 EPB41 EPB41L2 EPB41L3 EPHA4 EPHB2 EPM2AIP1 EPS15 EPS8 ERAL1 ERC1 ERC2 ERCC1 ERGIC3 ERI3 ERICH5 ERLEC1 ERMN ERO1A ERP29 ESAM ESS2 ESYT2 ETFB EVI5L EVL EXOC1 EXOC6 EXOC7 EXOC8 EXOG EXOSC10 EXOSC6 EXOSC7 F2 FAHD1 FAM107A FAM107B FAM114A1 FAM114A2 FAM117B FAM120B FAM124A FAM162A FAM163B FAM50A FAM50B FAM81A FAM8A1 FARSA FASTKD4 FASTKD5 FBL FBLN1 FBP2 FBXL16 FBXL2 FBXO41 FCGR1A FERMT2 FERMT3 FEZ1 FGA FGD4 FGF12 FGG FHOD3 FIG4 FIP1L1 FKBP5 FKBP9 FKRP FLCN FLNB FLOT2 FLRT2 FLT1 FMNL1 FMNL2 FOCAD FOLH1 FOXRED1 FRA10AC1 FRMD8 FRRS1L FSD1 FUBP3 FYTTD1 G3BP2 GABARAP GABARAPL1 GABBR1 GABBR2 GABRA5 GABRB1 GABRB3 GABRG1 GAD2 GALNT1 GALNT16 GANAB GAP43 GARNL3 GAS7 GBP1 GCDH GCLM GCN1 GDA GDAP1 GDAP1L1 GDI1 GDPD1 GEMIN5 GFAP GFRA2 GFUS GGACT GGCT GGH GGPS1 GGT7 GHITM GIPC1 GK GLDC GLIPR2 GLRX3 GLRX5 GLS GLS2 GLT8D1 GLUL GNA11 GNA12 GNA13 GNAI1 GNAI3 GNAL GNAO1 GNAZ GNB1 GNB2 GNB5 GNG3 GNG4 GNG7 GNG8 GNL1 GNL3 GNPNAT1 GOLGA4 GOLGA7B GOLIM4 GPAM GPAT3 GPC1 GPC4 GPC5 GPM6A GPR155 GPR37 GPRC5B GRAMD2B GRAMD4 GRB10 GRIA1 GRIA2 GRIA3 GRIA4 GRID2 GRIK4 GRIN1 GRIP2 GRIPAP1 GRM2 GRM3 GRM8 GSK3B GSPT1 GSR GSS GTF2B GTF2F2 GTF2I GTPBP10 GUCY1A1 GYG2 HAGH HAPLN1 HBS1L HDAC3 HDAC4 HDGF HDHD3 HEATR6 HEBP2 HECTD3 HEG1 HEPACAM HEXD HHAT HID1 HIF1AN HIP1R HIVEP2 HLA-E HMGCLL1 HMGCS1 HMGN5 HMOX2 HNRNPA2B1 HNRNPC HNRNPF HNRNPH3 HNRNPK HNRNPM HNRNPU HOMER1 HOOK3 HPCA HPCAL1 HS1BP3 HSD17B12 HSPA13 HSPA1L HSPA8 HSPB1 HSPB6 HSPB8 HTATSF1 HTR1A HTR1B HTRA1 HYCC1 HYOU1 IAH1 IARS2 IBA57 ICA1L IDH2 IDI1 IDUA IFI16 IFNGR1 IFT74 IFT81 IGFBP5 IGSF11 IGSF21 IL18 IL1RAPL1 IMMT IMPDH2 INPP5A INPP5J INPPL1 INSR INTS12 INTS14 INTS7 IPO5 IPO7 IPO8 IQSEC3 IRAG1 IRF2BP1 IRGQ ISLR ITFG1 ITGA2B ITGAL ITGAX ITIH4 ITPA ITPKA ITPKB ITPR1 ITPR2 IWS1 JAGN1 JAK2 JAKMIP1 JAM3 JMJD6 JUP KANK3 KATNAL1 KCNAB1 KCNAB2 KCNC2 KCNC3 KCNC4 KCNH1 KCNIP3 KCNIP4 KCNJ4 KCNK4 KCNMA1 KCNQ2 KCTD17 KCTD6 KCTD7 KCTD8 KCTD9 KDELR1 KDM8 KEL KHDRBS1 KIAA0513 KIAA0930 KIAA1549L KIDINS220 KIF13A KIF13B KIF1C KIF21A KIF3A KIF3B KIF3C KIF5A KIF5C KIFAP3 KIFC3 KIRREL3 KLC1 KLC4 KLHDC9 KLHL22 KLHL26 KLHL3 KLHL42 KLHL9 KPNA5 KPNA6 KYAT1 L1CAM LACTB2 LAGE3 LAMTOR1 LANCL2 LANCL3 LAP3 LARP4 LARP7 LARS1 LBP LBR LCLAT1 LDHA LEMD2 LEO1 LETMD1 LGALS3BP LGI4 LHFPL4 LIMA1 LIN7C LINGO1 LINGO2 LIPE LLGL1 LMBRD2 LMCD1 LMF2 LMOD1 LONP1 LONP2 LPCAT1 LPCAT2 LPCAT3 LPCAT4 LPIN1 LRATD2 LRBA LRG1 LRPAP1 LRPPRC LRRC1 LRRC40 LRRC4B LRRC57 LRRC73 LRRC75A LRRC8B LRRC8C LRRTM3 LRSAM1 LRTM2 LSAMP LSG1 LSM12 LSM2 LSP1 LTA4H LUC7L LUC7L3 LXN LY6H LYNX1 LYRM9 LZIC LZTFL1 LZTS1 M6PR MACIR MAGED1 MAGEE1 MAGI3 MAN1B1 MAN2A2 MANBA MAP2K6 MAP3K5 MAP4 MAP4K5 MAP6D1 MAP7 MAPK11 MAPK4 MAPK8 MAPK8IP2 MAPKAP1 MAPKAPK2 MAPRE3 MARK1 MARK4 MAST1 MAST3 MAST4 MAU2 MBNL1 MBOAT7 MCAT MDH2 MDK MDN1 ME2 ME3 MEAK7 MED1 MEST METAP2 METTL3 MFAP1 MFN1 MFN2 MGARP MICAL3 MICALL1 MID1IP1 MIEN1 MIMS1 MINDY1 MINPP1 MIPEP MMRN2 MOB1A MOB3A MOG MORC3 MORF4L1 MOXD1 MPDZ MPP3 MPV17 MROH1 MRPL13 MRPL16 MRPL19 MRPL2 MRPL41 MRPL46 MRPL48 MRPL9 MRPS14 MRPS17 MRPS21 MRPS25 MRPS27 MRPS30 MRPS35 MRPS5 MRPS7 MRPS9 MRTFB MTCH1 MTCH2 MTCL2 MTHFD2L MTM1 MTMR12 MTMR6 MTMR7 MTMR9 MTSS1 MTX1 MTX2 MTX3 MYCBP MYH14 MYH7B MYL6B MYO10 MYO1D MYO1E MYO1F MYO5A MYORG NAA38 NAE1 NAPA NAPG NARS1 NARS2 NBEA NBN NCALD NCAM1 NCAN NCDN NCEH1 NCKAP1 NCLN NCS1 NDE1 NDRG2 NDUFA10 NDUFA11 NDUFA12 NDUFA13 NDUFA2 NDUFA3 NDUFA5 NDUFA7 NDUFA8 NDUFA9 NDUFAB1 NDUFAF1 NDUFB10 NDUFB11 NDUFB3 NDUFB4 NDUFB5 NDUFB7 NDUFB8 NDUFC1 NDUFS1 NDUFS2 NDUFS4 NDUFS5 NDUFS7 NDUFV1 NDUFV2 NECAB1 NECAB2 NEDD4L NEFH NEFL NEFM NEGR1 NEK7 NES NEURL1 NEXN NF1 NF2 NFIC NFIX NFKB1 NFS1 NFXL1 NGEF NGLY1 NIFK NIPBL NIPSNAP1 NIPSNAP2 NIPSNAP3A NIT1 NIT2 NLGN3 NLGN4Y NLN NMNAT1 NOA1 NOP56 NOP58 NOPCHAP1 NOS1 NOSIP NOTCH1 NPM3 NPTX2 NPTXR NR2C2 NRBP1 NRCAM NRIP2 NRN1 NRXN1 NRXN3 NSFL1C NT5C1A NT5C3A NT5DC2 NT5DC3 NTM NTN1 NTNG1 NTRK2 NUAK1 NUB1 NUBP2 NUBPL NUCB1 NUDC NUDCD2 NUDT14 NUDT4 NUDT8 NUDT9 NUMA1 NUMBL NUP133 NUP155 NUP160 NUP210 NUP214 NUP37 NUP62 NUP88 NUP98 NYAP1 OAT OBI1 OCIAD2 OCLN OGDHL OGT OLFM1 OLFM2 OLFM3 OMA1 OPA3 OPCML OPRK1 OR1M1 ORC4 OSBPL10 OSBPL5 OSBPL8 OSBPL9 OSGEP OSTF1 OTUB1 OTUD6B OTUD7B OTULIN OXCT1 P2RY12 PACSIN1 PAF1 PAFAH1B1 PAFAH1B3 PAK2 PAK4 PALLD PALM PALM3 PALS1 PANX2 PAPSS2 PARD3 PARD6B PARK7 PARN PARP1 PARP14 PARS2 PARVA PAXBP1 PBXIP1 PCBP1 PCID2 PCIF1 PCLO PCMT1 PCNP PCNT PCSK1 PCSK1N PCYOX1L PCYT1A PDCD4 PDCD6 PDCL3 PDE4A PDE4B PDE4D PDE4DIP PDE6D PDE8A PDF PDK1 PDK2 PDK3 PDLIM4 PDLIM5 PDP1 PDS5A PDS5B PDXP PDZD11 PDZRN3 PEAK1 PECR PEF1 PEG10 PELO PENK PEPD PES1 PEX5 PF4 PFDN2 PGAP1 PGAP4 PGBD5 PGD PGK2 PGLS PGM2L1 PGRMC1 PHACTR1 PHAF1 PHF10 PHF5A PHF6 PHIP PHKA1 PHKA2 PHLDB1 PHLPP1 PHYHIP PHYHIPL PI4KA PIEZO1 PIGK PIGN PIK3C2B PIK3R1 PIK3R2 PIKFYVE PIN1 PIP4K2A PIP5K1C PISD PITPNM2 PKM PKN2 PLA2G4A PLA2G4C PLA2G6 PLAA PLCB1 PLCB2 PLCL2 PLD1 PLEC PLEK PLEKHA5 PLEKHA7 PLEKHG1 PLIN4 PLIN5 PLLP PLOD2 PLP1 PLS3 PLTP PLXNA1 PLXNB1 PLXNB3 PLXNC1 PMM1 PNCK PNN POGLUT3 POLB POLD1 POLDIP3 POLE3 POLR2C POLR2G POLR2I POLR2K POMGNT2 PPBP PPEF1 PPFIA1 PPFIA2 PPFIA3 PPFIBP2 PPID PPIL4 PPIP5K1 PPM1A PPM1E PPM1L PPME1 PPP1R18 PPP1R3D PPP1R7 PPP1R8 PPP2CA PPP2CB PPP2R5B PPP2R5C PPP3CA PPP3CB PPP3CC PPP4C PPP4R2 PPP6C PPP6R3 PPWD1 PQBP1 PRAM1 PRCC PRCP PRDX5 PRKAA2 PRKAB1 PRKAB2 PRKAG2 PRKCB PRKCD PRKCE PRKCG PRKG1 PRKN PRMT1 PRMT3 PRMT8 PRP4K PRPF19 PRPF31 PRPF38B PRPF39 PRPF4 PRPS1 PRPSAP1 PRRC2C PRTN3 PRXL2A PRXL2B PSAP PSD PSD2 PSD3 PSMA7 PSMC4 PSMD13 PSMD7 PSMG4 PTAR1 PTBP1 PTBP2 PTCD3 PTGDR2 PTGDS PTGES2 PTGS1 PTK2B PTMA PTP4A2 PTP4A3 PTPMT1 PTPN2 PTPN5 PTPN6 PTPN9 PTPRJ PTPRN PTPRO PTPRR PTPRS PTRHD1 PUDP PVR PWP1 PYCR1 PYROXD2 QKI QSOX1 R3HDM1 R3HDM2 RAB14 RAB18 RAB26 RAB27A RAB28 RAB29 RAB35 RAB36 RAB39A RAB3A RAB3B RAB3GAP2 RAB5B RAB5C RAB7A RABEP1 RABEP2 RABGAP1 RABGAP1L RABGEF1 RAC1 RAD21 RAD9A RAI14 RALA RALGAPB RALY RANBP2 RANBP3 RAP2A RAP2C RAPH1 RASA2 RASA4 RASAL1 RASAL2 RASGRF1 RASSF2 RAVER1 RBBP7 RBFOX1 RBM15 RBM19 RBM22 RBM26 RBM39 RBM4B RBX1 RCN2 RCOR3 RDH11 RDH13 RELCH RELL1 RETREG3 RFC4 RFTN2 RGCC RGS17 RGS7 RGS7BP RHBDD2 RHBDF1 RHBDL2 RHOA RHOF RHOG RIC3 RIDA RILPL1 RIOX2 RIPK2 RIPOR2 RIT1 RIT2 RMDN3 RMND1 RNASEH2B RNASET2 RNF114 RNF13 RNF130 RNF14 RNF146 RNF170 RNF20 RNF213 RNF34 RNF40 RNF7 ROBO2 ROCK1 ROCK2 ROGDI RORB RP2 RPAP3 RPE RPH3A RPL12 RPL14 RPP30 RPRD2 RPS20 RPS28 RPS6KA1 RPS6KA5 RPS8 RPS9 RRM1 RRP1 RSF1 RSL1D1 RSRC1 RSU1 RTF1 RTF2 RTN1 RTN4 RTN4R RUFY1 RUFY3 RUSF1 RUVBL1 RUVBL2 RWDD1 RWDD2A S100A12 S100A4 S100A6 S1PR5 SACM1L SACS SAFB2 SAMD14 SAMHD1 SAMM50 SANBR SAP130 SAR1B SART1 SASH3 SATB2 SCAI SCAMP3 SCAMP5 SCCPDH SCD5 SCFD1 SCG5 SCN2A SCN4B SCPEP1 SCRIB SDC2 SDC4 SDCCAG8 SDHA SDHAF1 SDHB SDHC SDR39U1 SEC11C SEC14L1 SEC24D SEC61A1 SEC62 SECISBP2L SEL1L SEMA4C SEMA4D SEMA4F SEMA4G SENP3 SERINC1 SERPINA3 SERPINA7 SERPINB1 SERPINC1 SERPINE2 SERPINF2 SERPING1 SESN1 SESTD1 SETMAR SFRP1 SFT2D2 SFXN1 SGCD SGK2 SGTB SH2D5 SH3BGRL SH3GL1 SH3GL2 SH3GL3 SH3GLB1 SH3PXD2B SHANK2 SHC3 SHMT1 SIDT1 SIK3 SIN3B SIRT2 SLAIN2 SLC12A5 SLC12A7 SLC13A5 SLC16A2 SLC17A8 SLC18B1 SLC1A5 SLC20A2 SLC22A23 SLC25A18 SLC25A22 SLC25A23 SLC25A27 SLC25A29 SLC25A3 SLC25A40 SLC25A42 SLC25A44 SLC25A5 SLC29A2 SLC2A3 SLC30A3 SLC30A9 SLC38A2 SLC38A3 SLC39A10 SLC3A2 SLC44A1 SLC4A10 SLC4A1AP SLC4A3 SLC4A8 SLC5A3 SLC6A11 SLC6A15 SLC6A17 SLC6A9 SLC75A1 SLC7A1 SLC7A2 SLC7A6OS SLC8A3 SLCO1C1 SLCO3A1 SLIRP SLIT1 SLIT2 SLIT3 SLK SLTM SMAD1 SMAD4 SMAD5 SMARCC2 SMARCE1 SMC1A SMC2 SMC3 SMCHD1 SMG9 SMOC1 SMPD1 SNAP25 SNAPIN SNRPG SNUPN SNX12 SNX13 SNX15 SNX18 SNX32 SNX4 SON SORBS3 SORCS2 SOWAHB SP100 SPA17 SPAST SPATA20 SPCS1 SPCS2 SPECC1L SPG21 SPIN1 SPIRE1 SPOCK3 SPON1 SPP1 SPR SPRED1 SPRED2 SPRED3 SPTAN1 SPTBN1 SRGAP1 SRGAP2 SRM SRPK2 SRRT SRSF4 SRSF9 SSBP1 SSR3 SST STAG1 STAG2 STAMBP STARD7 STAT1 STAT4 STAT6 STAU1 STEAP2 STK10 STK32C STK38 STOML2 STRAP STRIP1 STRN STX18 STX1A STX1B STX3 STX4 STX7 STXBP1 STXBP5 STXBP5L SUB1 SUCLG1 SUCLG2 SUGT1 SULT4A1 SUMF2 SUN1 SUPT5H SUPT6H SURF4 SV2B SVIL SYMPK SYNE1 SYNE2 SYNGAP1 SYNGR1 SYNJ1 SYNJ2 SYT12 SYT7 SYTL4 TAF7 TAGLN3 TAMALIN TAMM41 TANC1 TANGO6 TARS2 TAX1BP1 TBC1D10B TBC1D22A TBC1D4 TBCA TBCK TCEAL1 TCEAL2 TCEAL4 TCERG1 TCF20 TCF25 TCP11L1 TECPR1 TERF2 TERF2IP TESPA1 TFB1M TFCP2 TGFBR3 TGFBRAP1 TGOLN2 THADA THAP4 THBS1 THNSL1 THOC2 THOC3 THOP1 THRAP3 THSD7A THTPA THY1 TIAM2 TIMM10 TIMM10B TIMM13 TIMM17A TIMM50 TIMP2 TJAP1 TJP1 TJP2 TLE5 TLN2 TM7SF2 TMA7 TMBIM1 TMCC1 TMCC3 TMCO1 TMED4 TMEM126A TMEM178A TMEM178B TMEM184C TMEM222 TMEM245 TMEM263 TMEM47 TMEM63C TMEM65 TMPO TMUB1 TMX4 TNFSF12 TNK2 TNKS TNKS2 TNPO2 TNPO3 TNR TNRC6B TNS1 TNS2 TOLLIP TOMM34 TOMM40 TOMM5 TOR1A TOR1AIP2 TOR1B TOR3A TP53BP1 TP53BP2 TP53I3 TP53RK TPBG TPD52L1 TPD52L2 TPM1 TPM2 TPR TPRN TRAF3 TRAFD1 TRAPPC11 TRAPPC13 TRAPPC4 TRIM21 TRIM27 TRIM28 TRIM3 TRIM32 TRIM36 TRIM9 TRIP10 TRIP11 TRMT10C TRPM3 TRUB1 TSC1 TSC2 TSC22D4 TSFM TSLIG3C TSNAX TSPAN1 TSPAN13 TSPAN7 TSPYL1 TSR2 TTC19 TTC39A TTC4 TTC7B TTC9B TTL TTYH1 TTYH2 TTYH3 TUBA4A TUBB2A TUBG2 TUBGCP6 TUSC3 TXLNA TXN TYW5 UBE2H UBE2Z UBLCP1 UBP1 UBR7 UBTD1 UBXN6 UCHL1 UCHL5 UGGT1 UGP2 UNC13A UNC5D UPF2 UPF3B UQCRC1 UQCRC2 USP11 USP14 USP24 USP54 USP8 UTP3 UTRN VAMP7 VASP VAV1 VBP1 VDAC1 VGF VIP VIPAS39 VMA12 VPS13A VPS28 VPS33B VPS37B VPS41 VPS4A VPS50 VPS52 VSTM2A VTI1A VWA8 VWC2 WASHC3 WBP2 WDFY3 WDR13 WDR17 WDR20 WDR37 WDR46 WDR5 WDR59 WDR82 WIPI2 WLS WNK1 WNK2 WRNIP1 WSB2 WTAP WWC3 WWP2 XKR7 XPC XPO6 XYLB YBX1 YDJC YJEFN3 YKT6 YME1L1 YPEL5 YWHAB YWHAH YWHAQ YWHAZ ZC3H11A ZC3H14 ZC3H18 ZCCHC3 ZDHHC14 ZDHHC20 ZEB2 ZFTRAF1 ZFYVE1 ZFYVE26 ZMIZ1 ZNF207 ZNF638 ZNF687 ZNF704 ZW10

Column: media-1.xlsx-Down_DAPs-Set-1
Genes (723): AAK1 AASDH ABHD15 ABL2 ABR ABRAXAS2 ACAP3 ACOX1 ACSF3 ACTN2 ADAM11 ADCY5 ADCYAP1 ADIPOR1 AGBL4 AGPAT1 AKAP6 ALG1 ALPL AMFR ANKRD24 ANKRD34C ANKRD36C ANTKMT AP3D1 AP3S1 AP3S2 APC2 ARFGAP2 ARFGEF1 ARHGAP20 ARHGAP39 ARHGDIA ARHGEF11 ARHGEF2 ARL6IP1 ARPP19 ASAP1 ASAP2 ASMTL ATG2A ATG2B ATMIN ATP13A4 ATXN2 ATXN2L AZI2 AZIN2 B3GAT1 BAALC BABAM1 BAIAP2L2 BCAP29 BCAT1 BCDIN3D BCL2L2 BDNF BECN1 BEND5 BEX4 BIRC2 BIVM BMS1 BOD1 BRAF BRD9 BRSK1 BRSK2 BRWD1 BTN2A1 C11orf68 C15orf61 C3orf80 CABIN1 CADM2 CADM3 CAMK4 CAMKK2 CAMSAP1 CAP2 CASTOR2 CBARP CBL CBLN4 CCDC106 CCDC50 CCNDBP1 CCNYL1 CCT8 CD200 CD81 CDC42BPA CDIPT CDK5R2 CEND1 CEP170B CFP CHCHD1 CHCHD2 CHCHD5 CHML CHMP1A CHRNB2 CHST3 CHTF8 CKAP4 CLIP3 CLPX CNEP1R1 CNTN1 COA1 COA7 COL26A1 CORO6 COX19 CPNE9 CRACDL CRH CSNK1G2 CTDNEP1 CTDSPL CTNNBIP1 CYRIA CYTH2 DAP3 DBT DCDC2 DCTPP1 DDX25 DDX51 DENND1A DENND6B DGCR6 DGKH DGLUCY DHPS DHRS7B DLG1 DLK2 DMAC2 DMPK DMTN DNAAF9 DNAH9 DNAJB12 DNAJC27 DNAJC6 DNM3 DOC2B DOCK3 DPH2 DPM1 DPYSL2 DTX4 DUS2 DUSP3 DUSP7 ECHS1 EEA1 EHBP1 EI24 ELMOD3 ELOC ELP3 EMILIN3 ENSA EPB41L3 EPHX4 EPN1 ERAL1 ERLEC1 EVI5L EVL EXT2 EZH2 FADS3 FAM120A FAM168A FAM193A FAM204A FAM3A FAM91A1 FASTKD3 FASTKD4 FBXL16 FBXL18 FBXL2 FBXO9 FNDC10 FOXK2 FOXRED1 GAB2 GANAB GAP43 GAS7 GASK1B GATD1 GBA1 GCC2 GCDH GET4 GFRA2 GGA3 GGNBP2 GGT5 GIT2 GK2 GLCCI1 GNAI1 GNAI2 GNAI3 GNL1 GPR21 GRB10 GRK5 GRSF1 GSK3A GSK3B GSKIP GTPBP10 GUK1 HACL1 HCN1 HDAC5 HDAC9 HDLBP HEATR3 HECA HECW1 HECW2 HENMT1 HERPUD2 HGS HID1 HMGCS1 HOMEZ HRAS HS6ST3 IBTK ICA1 ICA1L IGBP1 IGFBP6 IGSF8 IL1RAPL2 IL33 INO80B IPCEF1 IQSEC1 IQSEC3 IRGQ ITSN2 JCAD JMY KATNAL1 KAZN KBTBD3 KCNB2 KCNF1 KCNH1 KCNIP3 KCNMB4 KCNV1 KCTD13 KDM5D KIAA0232 KIAA1191 KIF17 KLHL14 KLHL2 KLHL26 KLHL3 KRAS KREMEN1 KYAT3 LANCL2 LARP1 LARP1B LARP4B LBH LDLRAD4 LINGO3 LMAN2 LMCD1 LMO2 LNP1 LPGAT1 LPL LRRC4B LRRC75A LSM12 LURAP1 LY6E LYRM2 LZTFL1 MAGEE1 MAP1LC3A MAP2K4 MAP2K5 MAP3K10 MAP3K9 MAP4K3 MAP6 MAP7D1 MAPDA MAPK1IP1L MAPK8IP3 MAPRE3 MARCHF2 MARS2 MAS1 MCRIP1 MCTP1 MCTP2 MED15 MED31 MET METTL9 MFSD8 MIEF1 MIGA1 MKLN1 MKRN1 MKRN3 MLIP MPND MPPED2 MRPL16 MRPL19 MRPL22 MRPL23 MRPL24 MRPL3 MRPL30 MRPL46 MRPL47 MRPS10 MRPS11 MRPS15 MRPS16 MRPS18B MRPS24 MRPS25 MRPS28 MRPS7 MRPS9 MSANTD3 MTCL3 MTMR6 MTMR7 MTPAP MYCBP2 MYO3B MYO5A MYSM1 N4BP3 NAPG NCALD NCAPH2 NCKIPSD NDRG2 NDUFB3 NECAB1 NELL2 NF1 NFATC2IP NGEF NHSL3 NLGN4Y NME5 NOA1 NOCT NOL6 NPTX2 NRAS NRBF2 NRBP1 NRN1 NSUN3 NT5C3B NUDT14 NUMB OBI1 OCIAD1 OGA OGFR OLFM1 OLFM2 OLFM3 OPTN OSBPL3 OSBPL7 OTUB1 OXR1 PABIR2 PAFAH1B1 PAK1 PAK3 PARN PCDH9 PCDHA11 PCDHAC2 PCDHGA11 PCDHGB1 PCDHGB7 PCDHGC5 PCM1 PCSK1 PCYOX1L PDCD10 PDE12 PDE4A PDE4D PDZD2 PEF1 PFDN2 PGBD5 PGS1 PHACTR1 PHC1 PHYHIPL PI4KB PIGK PIGT PINK1 PJA2 PLAA PLCB1 PLD6 PLPBP PLXDC1 PNMT POLL POLR1F POLRMT PORCN PPEF1 PPIP5K2 PPM1E PPP1CA PPP1CB PPP1R12A PPP1R14C PPP1R2 PPP1R3C PPP1R7 PPP2CA PPP2CB PPP2R1A PPP2R2B PPP2R2C PPP2R2D PPP2R5B PPP2R5C PPP2R5D PPP4C PPP5C PPP6R2 PRAG1 PREP PRKAB1 PRKCD PRKCE PRKCH PRKRA PRR16 PRRT2 PRXL2C PSMG2 PTCD2 PTEN PTGR3 PTK2 PTK2B PTPRF PUS1 PWWP3B R3HDM2 RAB3GAP1 RAB3GAP2 RABEP1 RABGAP1 RAD54L2 RAI1 RAMAC RAP1GAP RAPGEF1 RASA1 RASA2 RASAL2 RASGRF1 RBIS RBM10 RBM5 RC3H1 RCSD1 REM2 RETREG2 REXO1 RGMA RGS4 RIC1 RIMKLB RIOK1 RIPK2 RLIG1 RNF141 RNF146 RNF185 RNF208 RNF214 RNF220 RNMT ROCK2 RPH3A RPL13 RPP25 RPS23 RPS4Y1 RPS6KB2 RPS6KC1 RPTOR RPUSD3 RRM1 RTBDN RTN1 RTN3 RTN4 RWDD3 RXFP1 SAMD14 SATB2 SBK1 SCAPER SCD SCN2B SCOC SEC14L5 SEC24D SELENOM SENP5 SERPINB2 SERPINF1 SETD1A SGTA SGTB SH3BP1 SH3RF1 SHD SHISA6 SHROOM2 SIK3 SIL1 SIPA1L1 SIPA1L2 SIRPA SIRPB1 SLC16A7 SLC18A3 SLC25A16 SLC25A33 SLC25A36 SLC25A38 SLC25A52 SLC27A4 SLC43A2 SLC4A8 SLC5A7 SLC67A1 SLC7A8 SLCO1C1 SLIRP SMAP1 SMIM13 SNAP25 SNUPN SNX13 SNX14 SORCS3 SP7 SPINDOC SPRED3 SPRY2 SPRY4 SRPK2 SSRP1 SST ST3GAL3 ST3GAL4 ST6GAL2 STAM STAT2 STAT4 STAT6 STK24 STMN3 STRAP STRIP2 STRN STX5 SYNDIG1 SYNPO SYNRG SYT12 TAB1 TAGLN3 TAOK1 TAOK3 TARS2 TATDN2 TAX1BP1 TBC1D13 TBC1D17 TBC1D22A TBC1D9 TBK1 TCP11L1 TENT2 TFB1M TFE3 THAP6 THY1 TIMM13 TIMM9 TIPRL TLE5 TMEM101 TMEM121B TMEM169 TMEM259 TMEM33 TMEM63B TMUB2 TMX4 TNIP1 TOM1L2 TPCN1 TPPP TRAF1 TRAF2 TRAM1L1 TRAPPC1 TRIM36 TRIM9 TRIP12 TRMT10C TRPC4AP TSC2 TSC22D2 TSEN54 TTBK1 TTC3 TUBA1B TUBA4A TUBA8 TUBB1 TUBB2A TUBB2B TUBB3 TUBB8 TUFM TULP4 TXLNB TYW1B UBAP2L UBE2E1 UBE3A UBE3B UBE4B UBL7 UBQLN1 UBR3 UBXN1 UBXN10 UBXN6 ULK2 UQCR11 USP10 USP20 USP25 USP27X USP4 USP7 UTP14C VCPIP1 VCPKMT VGF VKORC1 VOPP1 VPS13A VPS36 VPS37A VPS8 VWA1 VWC2 WASL WBP2 WDR54 WIPF2 WNK2 WNK3 WSB2 YTHDF3 YWHAB ZBED1 ZBTB7A ZC3H7B ZDHHC5 ZDHHC7 ZFAND2B ZFTRAF1 ZNF174 ZNF236 ZNF280C ZNF324 ZNF335 ZNF574 ZNF696 ZNF732 ZNRD2 ZPR1 ZSCAN26 ZSWIM8

Column: media-1.xlsx-Down_DAPs-Set-2
Genes (807): AAK1 AARS2 ABI2 ABL1 ABLIM2 ACAD9 ACAP3 ACHE ACSF3 ACTN1 ACTN2 ACTN4 ADAM11 ADCY1 ADCYAP1 ADGRA1 ADGRB1 ADGRB2 ADGRL1 AFAP1 AFG1L AGBL4 AGFG1 AGK AJM1 ALKBH6 ALKBH7 ALPL AMFR AMIGO1 AMOT ANK3 ANKRD24 ANKRD34C ANKS1B AP2M1 AP2S1 AP3B2 AP3D1 AP3M2 AP3S1 APOO ARAP2 ARC ARFGAP1 ARFGAP2 ARHGAP26 ARHGAP39 ARHGEF11 ARHGEF18 ARID2 ARL2BP ARNT2 ASAP1 ASAP2 ASPNAT ATCAY ATG13 ATG2A ATL2 ATP2B2 ATP5F1A ATP5MG ATP5PD ATP5PF ATP6V0A1 ATXN1L ATXN2L AVL9 BAALC BAG5 BAIAP2 BASP1 BAZ2B BCAP29 BCAS2 BECN1 BIRC2 BLTP3A BNIP3 BOLA3 BRD9 BRINP2 BSG BSN BTBD1 C1GALT1C1 C1orf21 C2CD4C C3orf80 CA10 CA4 CABP1 CACNA1A CACNA1D CACNG3 CACNG8 CADM2 CADM3 CADPS2 CALCOCO1 CAMK1G CAMK2N2 CAMK4 CAMKK2 CAMSAP1 CAP2 CARTPT CASKIN1 CBARP CBLN4 CBX6 CCDC177 CCDC50 CCDC51 CCDC85C CCDC88B CCKBR CCND3 CCNYL1 CCSER1 CD47 CDC42BPA CDH10 CDH18 CEND1 CEP170B CHCHD4 CHCHD6 CHGB CHML CHRM4 CHTF8 CIT CKAP4 CKMT1A CLIP3 CNTN1 CNTNAP4 CNTNAP5 COA6 COG8 COQ8A CORO1A CORO2A CORO6 CPLX2 CPNE5 CPNE8 CPNE9 CRACDL CRELD1 CRH CS CSMD2 CSMD3 CSNK1G2 CSNK2A1 CSPG5 CTDSPL CTTN CYCS CYP46A1 CYRIA CYRIB CYTH2 DBT DDHD1 DDX42 DGKB DGKH DGKI DHPS DLAT DLD DLG3 DLG4 DLGAP1 DLGAP2 DLGAP4 DMAC2L DMTN DNAJB4 DNAJB6 DNAJC5 DNAJC6 DNAL4 DNM1L DOC2B DOCK4 DPH1 DPM1 DPP6 DPYSL4 DSCAML1 DUS1L DUS2 DYNC1LI1 ECHS1 ECM1 EDC3 EFR3B EID2B EIF4EBP1 ELAVL2 ELMOD1 ELP3 EMILIN3 EML6 ENC1 EPB41L3 EPHA4 EPHB6 EPN1 EPS15L1 ERLEC1 EVI5L EVL FAAH FAM161A FAM162B FAM219A FARSA FARSB FBXW9 FCHSD2 FDX2 FHIP2A FMN2 FOXK1 FOXRED1 FRRS1L FXR2 FXYD6 GAB2 GABRA1 GABRA2 GABRB1 GABRB2 GABRB3 GABRG2 GAD2 GALNT11 GAN GANAB GAP43 GARNL3 GAS7 GASK1B GFRA2 GFUS GGA3 GGT7 GIT2 GK GLCCI1 GLS2 GNAI1 GNB5 GNG13 GNG3 GOLGA1 GOLGA7B GPALPP1 GPD1L GPR158 GPX3 GRAMD4 GRIA2 GRIA3 GRIA4 GRIN2A GRK2 GRK6 GRM8 GYS1 HCN1 HDAC5 HDAC9 HDHD3 HEATR3 HECTD2 HECW1 HK1 HKDC1 HOMER1 HOPX HPCA HS6ST3 HSP90B1 HTR2A IBA57 ICA1 ICA1L IDH3B IDH3G IGBP1 IGLON5 IGSF3 IGSF8 IGSF9B IL1RAPL1 ILDR2 IMMT INPP5A IPCEF1 IQSEC3 IRAG2 IRF9 IRGQ IRS1 ITPK1 ITPKA JAKMIP1 JAKMIP2 JAKMIP3 JCAD JMY JUN JUND KALRN KAZN KBTBD11 KCNB1 KCNB2 KCNH1 KCNH5 KCNIP4 KCNJ4 KCNMA1 KCTD13 KCTD6 KHDRBS1 KIAA0232 KIAA0319L KIAA0513 KIAA1549 KIAA1549L KIF5C KIFC2 KIRREL3 KLHL3 KNDC1 LARP1B LARP4B LETM1 LINGO1 LINGO2 LMO7 LMTK1 LMTK2 LMTK3 LPL LRFN1 LRFN5 LRP3 LRPPRC LRRC4B LRRC75A LRRFIP2 LRRTM3 LRRTM4 LRTM2 LSM1 LURAP1 LYRM9 LYSMD1 LZTS1 LZTS3 MADD MAGEE1 MAP2 MAP3K10 MAP3K13 MAP4K4 MAPK11 MAPK8IP3 MARK1 MCTP1 MCU MDC1 MDGA2 MDH2 MED12 MEGF8 MET MEX3D MFF MFHAS1 MGST3 MIGA1 MIMS1 MIMS2 MLIP MRPS17 MRPS2 MT-ATP8 MT-CO2 MT-ND4 MT-ND5 MTCL1 MTOR MTPAP MTX1 MXD3 N4BP3 NBL1 NCALD NCBP2AS2 NCK2 NCKIPSD NCOA2 NDUFA10 NDUFA13 NDUFA2 NDUFA6 NDUFA7 NDUFAF4 NDUFB11 NDUFB2 NDUFB3 NDUFB4 NDUFB6 NDUFB7 NDUFB8 NDUFB9 NDUFC1 NDUFC2 NDUFS1 NDUFS2 NDUFS3 NDUFS4 NDUFS6 NDUFS7 NDUFS8 NDUFV1 NECAB1 NECAP1 NECTIN1 NECTIN3 NELL2 NEU3 NF1 NFASC NFS1 NGEF NHSL3 NLGN1 NLGN4Y NNT NOCT NPAS3 NPTX2 NPTXR NRAS NRBF2 NRCAM NRN1 NSD3 NSMF NT5DC3 NTM NTNG1 NUAK1 NUDT2 NUMB NUMBL NWD2 OGA OGDHL OGFR OLFM1 OLFM2 OLFM3 OPA3 OPCML OSBPL7 OXR1 P4HTM PACSIN1 PAK3 PALM PAM16 PAN2 PANX1 PATL1 PCBP1 PCDH1 PCDH8 PCDHAC2 PCDHGC5 PCLO PCM1 PCSK1 PCYOX1L PDE4A PDHA1 PDHX PDK1 PDK2 PDK3 PDZD2 PEX14 PFDN2 PGAM5 PGS1 PHB1 PHF24 PI4KB PIANP PICK1 PIP4K2B PIP5K1C PJA2 PLCB1 PLCL2 PLEKHA6 PLEKHG5 PLEKHM2 PLPPR2 PLXNA1 PLXNA3 PLXNA4 PMS2 PNKD PNMA6A POLR3C POLR3F PPIP5K1 PPOX PPP1R12A PPP1R13L PPP1R14C PPP1R16B PPP1R3F PPP1R7 PPP1R9B PPP2CA PPP2R5A PPP2R5B PPP6R2 PRAG1 PRKCE PRKG2 PRMT8 PRR36 PRRT1 PRRT2 PRRT3 PRUNE2 PRXL2A PTGES2 PTGFRN PTK2B PTPN1 PTPN11 PTPN3 PTPN5 PTPRF PURG PUS1 PYCR2 R3HDM2 RAB11FIP2 RAB15 RAB3A RAB3D RABL2A RAI1 RAP2A RAPGEF1 RAPGEF2 RAPGEF4 RASA1 RASA2 RASAL2 RASGRF1 RBM5 RCN1 RGS4 RGS6 RGS7 RHBDL3 RHOF RIC1 RIMBP2 RIMS1 RLIG1 RNF141 RNF216 RNF220 RPH3A RRM1 RTL8A RTN1 RTN4 RUNDC1 SAMD14 SAMD4B SAMM50 SATB2 SCAI SCAMP1 SCARB1 SCARF1 SCN1B SCN9A SDHA SDHB SDHC SDS SEC14L5 SEC24C SEL1L SELENOM SEMA4D SEMA6B SEMA6D SEPTIN5 SEPTIN7 SERAC1 SERPINE2 SERPINF1 SETD2 SETD7 SFSWAP SFXN1 SFXN3 SGIP1 SH2D3C SH3BP1 SH3RF1 SHANK2 SHANK3 SHC1 SHC3 SHD SHISA6 SHISA7 SIK3 SIN3A SIPA1L1 SIPA1L2 SIRPA SLC16A3 SLC1A2 SLC22A23 SLC25A10 SLC25A11 SLC25A12 SLC25A14 SLC25A22 SLC25A27 SLC25A36 SLC25A4 SLC25A46 SLC2A3 SLC30A3 SLC38A7 SLC39A10 SLC43A2 SLC4A10 SLC4A7 SLC4A8 SLC8A3 SLCO2A1 SMAP2 SMPD3 SNAP25 SNAPC5 SNX10 SNX32 SORCS1 SORCS3 SOWAHB SPATA2 SPECC1 SPINDOC SPRED3 SPTBN1 SRA1 SRFBP1 STAM STAT1 STAT2 STAT4 STK38L STMN3 STRADA STRIP2 STX17 STX1A STX1B STXBP1 STXBP5L SUCLA2 SUCLG1 SUPT16H SV2A SYNGAP1 SYNGR1 SYNPO SYP SYT1 SYT12 SYT13 SYT3 SYT7 TAFA5 TAGLN TAGLN3 TAMALIN TAOK1 TAOK2 TBC1D10B TBC1D17 TBK1 TBPL1 TCP11L1 TDRKH TECPR1 TECPR2 TENM2 TESK1 TESPA1 THY1 TIMM13 TIMM8A TMEM121B TMEM126B TMEM132D TMEM132E TMEM135 TMEM163 TMEM192 TMEM222 TMEM38A TMEM65 TMOD1 TMX3 TNIK TNR TOM1L2 TOR1AIP1 TPPP TRIAP1 TRIM32 TRIM36 TRIM9 TRMT11 TRUB1 TSC22D2 TSG101 TSPAN7 TTBK1 TTC3 TTL TTPAL TTYH1 TUBA1A TUBA1B TUBA1C TUBA3C TUBA4A TUBA8 TULP4 TXLNB TXNDC12 UBE2V1 UBE2V2 UBE3A UBQLN2 UBXN6 UBXN7 ULK1 UNC13A UNC13C UNC5A UNK UQCRB UQCRFS1 UQCRH USP13 USP25 USP36 USP4 USP7 UTP14A VDAC1 VDAC3 VGF VPS37B VSTM2B VWA7 WDR55 WDR81 WSB2 ZBED1 ZBTB47 ZDHHC18 ZDHHC5 ZDHHC6 ZFAND2B ZNF609 ZNRD2 ZNRF1 ZPR1
